Paper: PMC4258137
Gene lists read by software from the paper's tables and supplementary files (Rummagene). Names were converted to human gene symbols, whatever the organism studied; row order is not kept.

Column: pr500473n_si_014.txt--Supporting
Caption: pr500473n_si_014.txt
Genes (611): VTI1A, PPIL4, HERC6, DDX55, KRT84, NIPSNAP3A, CHD2, ARHGAP23, GPRIN1, NGFR, OAS3, JMJD7, HSDL1, NIBAN2, SEC31B, GRIPAP1, SPRR1B, RSBN1L, LMBRD2, PLEKHG2, IFT81, RXRG, ISCA2, SCYL1, ERO1B, AAK1, EXOC6B, CRACD, MED19, PXDNL, HSD3B2, LEMD3, DCAF5, MMAB, ZMIZ2, COMMD9, HGH1, GGPS1, VPS35L, LCLAT1, PPP1R13L, NANP, MAP1LC3B2, ELP4, CYSRT1, RABL3, PTCD1, CHCHD5, VCPIP1, INO80, H3C1, PYM1, BDH2, UNC45A, APPL2, RAB6B, H3C15, TMEM205, CGN, H2BC26, GCC1, PDCL, LCMT1, PABPC1L, ISOC2, NLRX1, PLEKHA7, NUDT2, EPS8L1, CLIC3, ATF7IP, MPDZ, ERLIN2, ZNF460, GTF2IRD2, CCNK, ACTR5, KIF16B, ABCC11, CHMP3, C8B, C1orf50, DDX60L, UBASH3B, BOD1, POLR3A, SACK1B, MCRIP1, HEATR5B, PRAG1, TDRKH, PHPT1, GSDMD, RGPD3, PABPC1L2A, NCOA5, TSTD1, PDLIM2, ABHD12, TEAD3, SIPA1, ZNF687, CDAN1, LRRC20, ATG2A, CCT6B, ELP2, AFAP1L2, SUSD2, CCDC66, LHPP, CHLSN, EXOC8, ZFP64, NR3C2, UNC93B1, WASHC1, MTSS2, FAM169A, ACTBL2, CASKIN2, ABHD16A, P3H2, UBE2V1, GPHRB, CCAR2, CAMSAP3, ZNF316, NUDT14, GOLGB1, PRMT9, B3GLCT, ECE1, UNC13D, RELCH, ATP1A4, RBFA, KLC3, STATH, GPCPD1, C4A, APOL2, DOCK6, ZNF622, KLC2, VPS13C, TMEM192, RANBP10, PABPC5, TDRD7, DNAJC5, DUSP23, YJU2, CYB5R4, BRF1, POTEJ, AS3MT, CHMP1B, SIGIRR, NDOR1, OGDHL, ATAD3B, GAPVD1, SHPK, TBC1D13, NDRG3, HOOK3, ALMS1, OTULIN, GLYR1, APLF, GMEB2, SLC4A1AP, GLCCI1, CCDC32, C11orf68, CKAP2L, ACOT4, ST7L, ITPRIP, WDR91, ZNF614, CBX8, APOBEC3F, ALDH1L2, BLTP3A, ABL2, ATP4A, TAF8, ARHGEF16, RDH14, IAH1, THSD4, CCDC9B, ZFYVE16, STX18, SACK1G, MCU, MRPS21, TCP11L1, ARMH3, FLYWCH2, CHCHD6, TANC1, PTRH1, VEZF1, SPART, SNX8, EPN2, MAU2, GBP2, POLR2J3, MPP2, MAP7D3, DOCK7, JPH2, KDM2A, PM20D2, SCAI, ANKRD52, MTMR12, AHCYL2, MOSPD2, EPG5, SETDB1, ZKSCAN1, RNF40, MYH2, MED23, LPCAT2, ZNF428, TRIP4, RGPD5, CD109, KRI1, COQ5, CHID1, BTBD9, WDR20, GET4, RGPD4, PRR15, TTC7A, ATG4B, ZZEF1, PYGO2, CRYBG2, ARHGEF10, ALKBH4, H2AC1, MACF1, NT5DC3, RAPH1, VPS18, ARFGAP1, ARL8A, SNX33, CTTNBP2NL, PPP1R2B, COG7, ADCK5, ZFYVE1, ZSCAN18, RBBP9, VIRMA, FGD4, KRT85, ZNG1E, STX17, TBC1D23, KRT74, SH2D4A, NRBF2, TMX3, YTHDF1, ALPP, IBA57, LPIN3, RBMXL2, MON2, FHIP2A, SCAF1, GDPD3, DDX59, TMPPE, ELMO3, SETD7, ANKRD13A, PHAF1, CCDC93, HDGFL2, KIF21A, TATDN1, SMARCAL1, RHPN2, LAMC3, HINT2, ATG2B, MOB1B, MORC2, TTC5, RIN3, RBFOX3, TNFRSF10A, VMA22, TRAPPC14, BROX, ADAMTSL4, RHBDF1, ARHGAP17, RAB35, CCDC43, ERCC4, NXN, TCEAL3, NUDT12, AHDC1, RRAGC, ACOX3, PATJ, MPV17L2, GTF2H2C, CWC27, MYO9B, HDDC3, IFT88, VAC14, LLGL1, PLEKHA6, SETX, EGFL7, STK11IP, LRWD1, NEURL4, KRT79, MON1B, FAM111B, INTS12, LRCH3, C9, RUFY2, POM121C, COL4A4, DNAH14, CADM4, HRNR, FAM114A1, PI4KB, CHRAC1, SH2D3A, TAPT1, MSRA, BET1L, PLPP6, SCRN2, NUB1, KANK2, PPME1, C4B, PPP1R12C, TMEM209, PLEKHA5, YLPM1, USP30, ZNG1B, FBXL6, WDR37, FAM133A, H2BC3, LRRC57, ANKRD54, GTF2IRD2B, UHRF2, MYH1, ARHGEF5, ABHD14B, DNAJB12, ARMC10, ANKIB1, ZFYVE19, RHOT1, FAM120C, TRPT1, POFUT2, AGAP3, MYO1C, PARP10, ANXA8L1, MYO1D, VPS33A, EIPR1, SLFN11, CIC, CERT1, RAVER1, UCKL1, KLF16, LENG1, KLK5, CC2D1B, NUDT9, ZNF579, SYNRG, MTHFSD, FAM91A1, PWWP2A, NEB, WDR26, INO80E, NFXL1, RPAP2, NOMO2, PARD3, SIRT5, EPN1, SERPINA7, SNX18, KRT37, SRBD1, SYCP2L, RIC8A, KIF1A, CLK3, SPIN3, PTGR2, GZF1, CPNE2, HIF1AN, ATE1, CHMP5, MT1M, PSME3IP1, TSLIG2, PLEKHF1, ZNF418, EIF1AD, DPH1, FBLL1, VPS16, H2AC12, ZMYM3, KLHL11, HSD3B1, TCEAL5, GOLM2, GARNL3, EDARADD, RGPD8, RMC1, ZXDC, NR2C2AP, TYK2, OCRL, BLOC1S2, HPX, SDHAF2, KIF13B, ACSF3, USP40, GPATCH1, ERC1, PSMG4, PHLDB3, DENND10, ZNG1F, CRTC2, PLEKHA2, COG1, ZNF512, CCM2, QPCTL, ERLEC1, TGFBRAP1, POLR2M, C6, KLC4, CHM, NOMO3, OVCA2, MTX3, PNPLA8, PPP6R2, TPRN, LSM14B, EHMT1, PLCD3, PRR12, SPNS1, SHFL, PGGT1B, PDF, NAA16, EPHB1, GSTT2B, PTPMT1, RAB6C, GRHL2, MRPL54, GLB1L, OGFOD2, WNK2, URGCP, TMEM161A, DRC3, SNX12, USP43, ZNF805, IRS2, C12orf57, FCSK, ALDH16A1, OBSL1, OSBPL11, PRPF39, MSTO1, ZNF787, RRAGB, PTGES, BIRC6, TIMM29, LEMD2, ENPP7, STAC3, MTA2, CDC42BPG, IRGQ, INS-IGF2, CFAP36, ITFG2, FCHO2, RNF214, SNX30, ZFAND2B, KDM4B, ANKRD2, GMIP, KIAA1671, PPP1R3D, CCDC134, SELENOO, MYO18A, KCNQ5, TMEM263, COG3, SLX9, PPP1R21, LRRC47, KIF4B, VPS45, POTEE, MARVELD3, MYH4, AVL9, MRPS5, SNX9, MYH13, GATD1, CPTP, TUBGCP5, SIRT6, ASCC2, SH3BP1, INTS4, PPP3R2, FER1L5, LIPE, FASTKD5, LENG8, H2AC21, ACSS3, PPP1R18, UNK, RIMOC1, AFDN, SCAF4, XYLB, IPO8, UBLCP1, ACOT1, BIN3, TMEM201, TMED8, DOCK9, AIFM2, DIS3L2, TRIM56, DCUN1D3, TRMT61B, KLHL36, CCDC9, GATAD2B, MED15, PSG4, TRIP10, MYH8, ZSCAN30, PRKAA2, RFX1, OSGEP, NOM1, ARFGAP3, SMAP2, GPHRA, FAM133B, DALRD3, PPP6R3, SDSL, TOM1L2, SHARPIN, XPNPEP3, PTPN23

Column: pr500473n_si_015.txt--Supporting
Caption: pr500473n_si_015.txt
Genes (650): KLF16, CAMSAP3, ABHD14B, UBLCP1, PRPF39, FER1L5, GATD1, KHNYN, DHRS4, PWWP2A, SCRN2, EIPR1, CBLL1, CDAN1, ZDBF2, DPH6, TOLLIP, HAUS5, DDX31, ARHGEF6, EXOC4, DDI2, CHLSN, AS3MT, PDF, RABL3, ELP2, SIRT2, RANBP10, VMA22, STARD13, CASKIN2, CKAP2L, HDGFL2, POTEJ, MARK1, MYH1, SMYD4, PABIR2, SDSL, PAN3, ZNF341, CCP110, WDR20, SENP5, PITHD1, RIMOC1, BCAR1, ACOT4, H2AC1, TANC2, GMEB2, VTI1A, BLOC1S2, PPP1R12C, SNX33, XTBD1, ARAP2, KLC2, MAU2, RCOR3, OCIAD1, HUS1, CCDC9, LPCAT2, ZNF609, INS-IGF2, RAPH1, GRHL2, STAT2, SHARPIN, DCAF5, TRIP4, RBMXL3, RRP8, ARHGEF40, IFT46, VPS45, C12orf57, ACTR8, OVCA2, PABPC1L, PCGF6, PPP2R2D, POM121C, POGZ, RUFY2, DAB2IP, HBG1, NR2C2AP, ARMC8, TRPT1, TMX3, AKT2, PGBD3, UNC45A, LATS1, ELF2, PNPLA4, TSLIG3B, CPTP, MTX3, SDHAF2, MRPS5, ARRDC1, CERT1, MSTO1, CCNK, MED14, BUD13, ZNF518B, C6orf89, TRAPPC14, NUMBL, MSRA, LIMD1, UCKL1, MAP1LC3B2, NKTR, S100A16, MTIF3, RBSN, RFX1, DIS3L2, SETD1A, DNAJC25, CCDC124, CCDC134, CLK3, DNASE2, JMY, AFG2A, SYNJ2, DENND10, ITFG2, ASCC1, CFAP36, TMEM63A, NAA16, RIC8B, PABPC1L2A, ANKRD13A, ARHGAP12, LACC1, CNPY4, CADM4, CGN, SECISBP2, ERC1, NDUFB9, HGH1, OBSCN, NIPSNAP3A, RAB11B, ACOT1, GLTP, TJAP1, PEDS1, CCDC120, AHDC1, ARHGEF5, CNNM3, PPIAL4G, TSLIG2, PTPN23, SHPK, GOLGB1, SLC4A1AP, RBM4B, BCAM, ALDH1L2, MED19, GSTT2B, KIF13B, PLCD3, MCRS1, GPHRB, GORASP1, TOM1L2, UTP23, DBR1, NOM1, SIPA1L3, ELAVL2, TYK2, BOLA3, WDR26, GATAD2B, RPUSD2, PRAG1, ASCC2, TRIM56, GSDMD, BET1L, ANKRD28, BROX, VIRMA, TFIP11, ZMYM3, TTC7A, SLFN11, PDCL, LARP1B, CPNE4, MPP2, MYH3, COG6, FAM120C, RMP64, TMPPE, CYSRT1, KLC4, UBTD1, PHRF1, LRWD1, EHMT1, FBXO38, ZNF574, NCOA7, DNM3, PIP4K2B, DNAAF10, LYRM7, RPS6KA6, POLH, APPL2, ATG2B, MRPL43, ATP4A, RELCH, MINDY3, MMS22L, QSOX2, ARHGAP17, WASHC2A, PABIR1, FYCO1, MST1R, COMMD10, ACTBL2, GAPVD1, GRIPAP1, MTPAP, SDR39U1, CHMP1B, UNC13D, IBA57, ZDHHC13, CHMP4C, TONSL, FHIP2A, STX18, ATG2A, UBAC2, USP28, TMEM9, KLHDC4, PTRHD1, LLGL2, POLR2M, INS, NKAP, MOCOS, MED29, NUDT12, MED15, CCDC93, KIF1C, PLEKHF1, DNMBP, USP40, ANKZF1, ACTR5, WDR33, CD274, CRISPLD2, MCRIP2, SRBD1, BIN3, LENG8, EPS8L1, COG3, H2AC21, WDR91, PPP1R3D, SLC20A2, COG7, SRGAP2, ARMC10, PLXNA3, AGAP3, UBE2V1, ALDH16A1, SCAF1, ADAMTSL4, C4B, CCZ1, PTAR1, TOMM6, FSIP2, ST7L, PPIL4, PRPS1L1, ARHGAP27, TYW1B, ERLIN2, RABGEF1, UHRF2, TTC5, TMOD2, ZC3H7B, JPH2, PPP6R3, GNB1L, GPATCH1, ACACB, MYPN, DDX60L, MTBP, ARMH3, ARK2N, PPP1R2B, RSBN1, EPN1, SNAPC4, TAB1, ZNF805, ERO1B, POU2F1, COG1, DIP2B, ALPG, NRM, TGFBRAP1, GNPDA2, WDFY1, TANC1, PECR, RASA2, FBXL6, KAT7, H2BC18, NUDT14, NDRG3, TNFRSF10A, WDR59, PPP1R13L, DDX55, NUDT16, HINT2, ZDHHC5, SENP1, PSG4, MYH8, ACSF3, MAP2K7, DDX28, CCAR2, TRIP11, FAM133B, PM20D2, ZC3H7A, ITSN1, YTHDF1, PHLDB1, RICTOR, LAMTOR1, NCOA5, PRKCZ, COMMD2, TMEM238, ESCO2, EEF2K, AFAP1L2, WNK3, TMEM209, MICAL3, NOMO2, KLC3, KRT74, AFDN, RDH14, LEMD2, TCEAL3, SLMAP, COQ6, AHCYL2, TMED8, TMEM161A, IRS2, PRKAB2, ANKRD52, RBP7, ACP6, IGSF8, KIF16B, CHCHD6, INTS12, LYPLAL1, FYTTD1, MKNK1, CSNK1G1, LMBR1, TRIM47, KRT86, P3H2, C1orf198, OCRL, EDARADD, SH2D4A, NIBAN2, LEMD3, VEZT, MID1, MARVELD3, VPS18, BCR, YLPM1, PTPMT1, C11orf68, ACOT8, RBFA, TTN, B3GLCT, USP43, HERC4, FOXRED1, KIF1A, NUBPL, UNC13A, ZFYVE1, ATG4B, HACL1, PPP4R2, NCKIPSD, AKAP8, STRBP, H3C15, ATAD3C, CRTC2, STRN4, EXOC6B, TAF8, HPS3, ESS2, GCC1, ISOC2, RAB11FIP2, MIB1, BLTP3A, ARHGEF10, ERLEC1, EPG5, MMAB, SBDS, SH3KBP1, PATJ, HIF1AN, NOMO3, POLR1A, TATDN1, XYLB, CCDC117, SHROOM1, OTUD5, NOL9, SNX18, DIP2A, KRT79, INTS4, VPS33A, ANKRD50, C19orf25, UCK1, MED23, RAD21L1, TDRKH, DCLK2, ABHD16A, DPYSL5, HIP1R, MOSPD2, ZFHX2, HOOK3, FLYWCH2, EPPK1, SETD7, LMF2, LENG1, KRT85, ZZEF1, MRPS14, KIF21A, SPAG1, GPHRA, CCDC97, IFT81, DUS2, TIMM29, TMEM192, RRAGB, WDR5, BAIAP2L1, VCPIP1, ZNF512, HS1BP3, PSG3, CHTF18, ADAM33, GPRIN1, MACC1, GPX8, NLRP10, SH2D3A, UACA, MTHFSD, GMIP, SERPINA7, NADK2, PTGR2, NHEJ1, ELMO3, SOX8, CHM, PASK, CLEC3B, WDTC1, FAM111B, MRPL52, VPS50, IWS1, LMBRD1, HDHD3, MON1B, RSBN1L, RRM2B, IFIT5, DOCK1, NDOR1, FAM91A1, CIC, SMARCAL1, FCSK, DHRS7B, POLR2J3, MAP7D3, SPINK5, TECPR2, TEAD3, DPP9, EIF1AD, CCDC25, MAL2, PPIP5K2, CLIC3, UBQLN4, SSH3, MOB1B, ABHD12, BKGD, SGTB, MB21D2, KIAA1671, TPMT, HEATR5B, COQ5, KIAA1191, UNK, DNAJB12, PPIAL4A, NPHP3, CDC42BPG, PYM1, QPCTL, UTRN, DPH1, ZNF787, SCAMP4, TRUB1, ZSCAN18, RUFY1, ECE1, ACOT2, OSBPL11, NUB1, TRIP10, STX17, HRNR, DUSP23, RUSF1, FHL3, ACBD5, PARD6B, PGGT1B, MED9, TMEM201, ANXA8L1, CCDC9B, ALPP, ALG1L2, RAPGEF1, SLC27A4, VPS35L, ARL8A, NT5DC1, PSG5, TYW3, IFT88, VPS13C, CRACD, HBG2, CTTNBP2NL, KRT37, NSUN4, NADK, TSTD1, NFXL1, KLHL36, H2BC3, C1orf50, PRTFDC1, RHOT2, REPIN1, CHID1, ZNF622, SMAP2, MCU, KPTN, TMTC3, LCMT1, EPM2AIP1, MON2, SMARCAD1, ANKS1A, DES, POTEE, FOXK1, THBS3, PNPLA8, ERCC4, CCDC50, CWC27, RALGAPA1, ANKRD2, KNL1, GXYLT1, KLHL22, PIK3AP1, SCAF4, PLEKHA2

Column: pr500473n_si_016.txt--Supporting; pr500473n_si_017.txt--Supplementary
Caption: pr500473n_si_016.txt
Genes (334): XYLB, GMEB2, MOB1B, ATP4A, EPN1, C12orf57, JPH2, PDF, GAPVD1, FAM91A1, INTS12, PLEKHF1, LENG1, MON1B, ABHD14B, PYM1, GOLGB1, H2AC21, ZZEF1, CCAR2, ACOT1, ACTBL2, ARMC10, ACTR5, VCPIP1, ARHGAP17, HDGFL2, GMIP, AHDC1, DDX60L, KIF21A, OSBPL11, ANKRD13A, LRWD1, HINT2, SCAF1, VPS13C, NCOA5, DNAJB12, PPP1R12C, INTS4, FAM111B, CCDC9, SDSL, PLEKHA2, SDHAF2, RFX1, ZNF512, ABHD16A, B3GLCT, C4B, ARMH3, PTGR2, MMAB, HOOK3, TRIP10, PPP1R3D, KRT74, HRNR, CFAP36, TCEAL3, FBXL6, ST7L, ALDH1L2, EIF1AD, DPH1, ACSF3, PRPF39, SERPINA7, PPP6R3, SCAF4, VPS33A, MAP1LC3B2, CCDC134, TDRKH, PABPC1L2A, MAP7D3, NUB1, VTI1A, GRIPAP1, EPS8L1, VMA22, CIC, PM20D2, TMX3, IFT88, ECE1, ISOC2, KRT79, ALDH16A1, ERLIN2, H2AC1, GATAD2B, EHMT1, ERCC4, WDR26, PPP1R2B, SH2D4A, MPP2, TGFBRAP1, FCSK, MAU2, PGGT1B, UNK, SMARCAL1, RSBN1L, COG7, LEMD2, CDC42BPG, CHLSN, CHMP3, CHCHD6, MCU, NUDT12, ZFYVE1, ATG4B, CRTC2, CCNK, RANBP10, TMPPE, KLC2, ACOT4, CYSRT1, KRT37, ITFG2, TMEM161A, DIS3L2, TRPT1, SNX33, UNC45A, YTHDF1, ERC1, ARHGEF10, UBE2V1, SCRN2, DDX55, BLOC1S2, NR2C2AP, PPP1R13L, MARVELD3, FLYWCH2, RDH14, PTPN23, MYH8, KIF16B, ANKRD52, H2BC3, NOMO3, UBLCP1, PPIL4, SETD7, CCDC93, INS-IGF2, FHIP2A, KRT85, KLC4, USP40, KIF13B, KIAA1671, P3H2, ARL8A, MOSPD2, POM121C, TAF8, TEAD3, VPS45, STX17, YJU2, GPRIN1, SLC4A1AP, FAM120C, PNPLA8, SRBD1, KIF1A, BIN3, ATG2B, CKAP2L, BLTP3A, WDR91, RABL3, DENND10, CHMP5, TMEM201, PATJ, LENG8, MED19, TYK2, MSRA, NOMO2, PRAG1, KLF16, OCRL, KLC3, TMED8, LCMT1, ZFYVE19, CGN, UNC13D, CERT1, SHPK, ZFYVE16, CTTNBP2NL, MTX3, DCAF5, CWC27, CHM, CLIC3, GPHRB, PSG4, UHRF2, DUSP23, NUDT14, MTHFSD, LPCAT2, MED23, SMAP2, GPATCH1, POTEE, CCDC9B, FAM133B, TANC1, ASCC2, EXOC6B, NAA16, ERO1B, ERLEC1, UCKL1, RELCH, NIBAN2, MED15, TTC7A, USP43, CDAN1, VPS18, MYH1, MYH13, RIMOC1, NOM1, TNFRSF10A, CHID1, IBA57, ZSCAN18, RRAGB, H3C15, NFXL1, SNX18, STX18, EPG5, OVCA2, PWWP2A, TOM1L2, NDOR1, ZMYM3, CAMSAP3, GPHRA, MON2, ATG2A, AGAP3, TSTD1, SHARPIN, MRPS5, ANKRD2, ELP2, SLFN11, POTEJ, PTPMT1, WDR20, TRAPPC14, VIRMA, ALPP, AFDN, PLCD3, CRACD, GSTT2B, IRS2, TMEM192, COG3, HGH1, GRHL2, GCC1, ZNF787, VPS35L, AHCYL2, C1orf50, PDCL, POLR2J3, TIMM29, GATD1, LEMD3, ARHGEF5, KLHL36, MSTO1, TMEM209, TTC5, RUFY2, COQ5, C11orf68, BROX, SH2D3A, CHMP1B, ANXA8L1, EDARADD, APPL2, TRIM56, ADAMTSL4, CLK3, HEATR5B, HIF1AN, TATDN1, NDRG3, CADM4, QPCTL, EIPR1, ZNF805, TRIP4, FER1L5, YLPM1, CPTP, ELMO3, ZNF622, GSDMD, RAPH1, AS3MT, AFAP1L2, PABPC1L, NIPSNAP3A, BET1L, CASKIN2, POLR2M, TSLIG2, IFT81, COG1, RBFA, ABHD12
